Gene lists read by software from the paper's tables and supplementary files (Rummagene). Names were converted to human gene symbols, whatever the organism studied; row order is not kept.

Genes (11): CYP24A1 GSDMD HSF1 NFATC2 PLCG1 PTK2 SCRIB SHARPIN TOP1 YWHAZ ZNF7
Column: fgene-13-955240.nxml--GenesSymbol
Caption: genes in the regions 8q24.3, 20q12, 8q22.3 and 20q13.2 with a strongly positive correlation (**Table 3**)  Eleven inflammatory genes with strong correlationHSF1SHARPINPLCG1PTK2ZNF7YWHAZSCRIBNFATC2TOP1GSDMDCYP24A1

Paper: PMC9561096
